Source: Rummagene, which extracts columns of genes from supplementary tables. Genes are given as human symbols even where the study used another organism, and not in the table's order.

Genes (15): C2 C3 C4A C5 C6 C7 C9 CD82 MIEN1 NUCLEOLIN PLAC8 POLR3G POLR3H SUPT20H TBL1XR1
Column: DataSheet_1.docx-1-ID

Genes (10): C7 C9 CD82 MIEN1 NUCLEOLIN PLAC8 POLR3G POLR3H SUPT20H TBL1XR1
Column: DataSheet_1.docx-2-ID

Genes (29): A2M ADAM15 ADAMTS13 ADAMTS2 ADAMTSL4 AGT CPAMD8 CTSA CTSD EGLN2 HTRA1 ITIH3 ITIH4 LOXL1 MMP19 MMP23B MMP25 P4HA2 P4HTM PAPPA PCSK6 PLAT PLOD1 SERPINB1 SERPING1 ST14 TIMP1 TIMP3 TIMP4
Column: DataSheet_1.docx-3-GENE

Genes (20): ADAM10 CSTB CTSA CTSB CTSC CTSD CTSG CTSS CTSZ ELANE F13A1 HPSE MMP8 MMP9 SERPINA1 SERPINB1 SERPINB10 SERPINB6 SERPINB8 SERPINB9
Column: DataSheet_1.docx-4-SYMBOL

Paper: PMC11217192
